Paper: PMC12864406
Source: Rummagene, which extracts columns of genes from supplementary tables. Genes are given as human symbols even where the study used another organism, and not in the table's order.

Column: fnana-19-1724268.nxml-Table_4-Proteins
Genes (14): AIF1, CHAT, CNP, DRD2, GAD1, GAPDH, GFAP, PAX2, S100B, SLC17A6, SLC17A7, SLC18A3, SLC32A1, TLX3

Column: Data_Sheet_1.pdf-3-Proteins
Genes (13): AIF1, CHAT, CNP, DRD2, GAD1, GAPDH, GFAP, PAX2, SLC17A6, SLC17A7, SLC18A3, SLC32A1, TLX3
